Paper: PMC9493393
Gene lists read by software from the paper's tables and supplementary files (Rummagene). Names were converted to human gene symbols, whatever the organism studied; row order is not kept.

Column: mmc2.xlsx-S2_-_Library_and_screen_data-Unique_proteins
Caption: Supporting Tables
Genes (426): ABRAXAS1, ABRAXAS2, ACP7, AHSA1, AIRE, ANKRD6, AP5S1, AP5Z1, APEX1, APEX2, APLF, APTX, ASH2L, ATG12, ATG2A, ATMIN, ATP23, ATR, ATRIP, BABAM2, BAP1, BCCIP, BLM, BRCA1, BRCC3, C1orf87, CAPN11, CCL2, CCNA2, CCNH, CCT3, CD52, CD79A, CDC25C, CDC37, CDC5L, CDC6, CDK10, CDK2, CDK20, CDK4, CDK5, CDK8, CDKN1A, CDT1, CETN2, CETN3, CHD1, CHEK1, CHEK2, CHL1, CHTF18, CHUK, CLK2, CLOCK, CLSPN, COPS5, CRY1, CRY2, CSH2, CSNK1D, CSNK1E, CUL1, CUL2, CUL3, CUL4A, CUL4B, CUL5, DAXX, DCLRE1A, DCLRE1B, DCLRE1C, DDB1, DDIT3, DDX11, DMC1, DNAJA3, DNAJC7, DNTT, DRC1, DSCC1, DUT, E2F3, EEF1A1, EGFR, EME1, ENO1, EP400, ERCC1, ERCC2, ERCC3, ERCC5, ERCC6, ERCC6L, ERCC8, ERH, ESCO1, ESCO2, EXO1, FAN1, FANCA, FANCB, FANCC, FANCD2, FANCE, FANCF, FANCG, FANCI, FANCL, FANCM, FBXO30, FEN1, FGFR3, FHIT, FKBP5, FKBP8, FOXO3, FSCN1, FYN, GADD45A, GADD45B, GADD45G, GAPDH, GEN1, GINS1, GINS2, GINS3, GNB2, GRB2, GSTP1, H2AX, H2AZ1, HDAC1, HDAC10, HDAC11, HDAC3, HDAC4, HDAC5, HDAC6, HDAC7, HDAC8, HELQ, HK2, HMG20B, HMGA1, HSPA1A, HSPA1L, HSPA8, HUS1, HUS1B, IKBKB, IKBKG, ING1, ING2, INO80, INO80B, INO80C, INO80E, IPO4, IQUB, ITSN2, KAT5, KAT6B, KAT7, KCTD13, KMT5A, LDHA, LIG1, LIG3, LIG4, LMO4, LRIF1, MAZ, MBD1, MCL1, MCM2, MCM3, MCM3AP, MCM4, MCM5, MCM6, MCM7, MCPH1, MDC1, MEN1, MGMT, MIEF1, MIEF2, MLH1, MLH3, MMS19, MPG, MRE11, MSH2, MSH3, MSH4, MSH5, MSH6, MUS81, MUTYH, N4BP2, NABP1, NABP2, NAMPT, NBN, NCK1, NCOA1, NDOR1, NEDD8, NEIL1, NEIL2, NFATC2IP, NFS1, NLRP2, NPM1, NSMCE2, NSMCE4A, NUB1, NUDT11, OGG1, ORC1, ORC2, ORC4, ORC6, OTUB1, PALB2, PARP1, PARP10, PARP11, PARP12, PARP15, PARP16, PARP3, PARP6, PARP9, PARPBP, PATZ1, PCLAF, PCNA, PER1, PER3, PHF11, PIAS1, PIAS2, PIAS3, PIAS4, PIF1, PIK3R1, PML, PMS1, PMS2, PNKP, POLA2, POLB, POLD1, POLD2, POLD3, POLD4, POLDIP2, POLE, POLE2, POLE3, POLE4, POLH, POLI, POLK, POLL, POLM, POR, PPP1CC, PRIM1, PRKN, PRPF31, PSMA5, PSMD4, RAD1, RAD17, RAD18, RAD21, RAD21L1, RAD23A, RAD23B, RAD51, RAD51AP1, RAD51C, RAD52, RAD54B, RAD54L, RAD54L2, RAD9A, RAD9B, RB1, RBBP4, RDM1, REC8, RECK, RECQL, RECQL4, RECQL5, REV1, REV3L, RFC1, RFC2, RFC4, RFC5, RMI1, RMI2, RNASEL, RNF168, RNF8, RPA1, RPA2, RPA3, RPA4, RPAIN, RPL18, RRM2B, RUVBL1, RUVBL2, SETDB1, SETMAR, SFR1, SGK1, SIRT1, SIRT2, SIRT3, SIRT4, SIRT6, SLX1A, SLX4, SMARCA2, SMARCAD1, SMARCB1, SMARCC1, SMARCC2, SMARCD3, SMC1B, SMCHD1, SMCP, SMCR8, SMUG1, SNU13, SNX5, SPATC1L, SPO11, SRC, SSRP1, STIL, STK38, STUB1, SUMO1, SUMO2, SUMO3, SUMO4, TAF10, TCERG1, TCP1, TDG, TDP1, TENT4A, TEP1, TERF1, TERF2, TERF2IP, TFPT, TIMELESS, TINF2, TIPIN, TNFRSF1A, TOP1MT, TOP3A, TOP3B, TOPBP1, TP53, TP53BP2, TP53I11, TP53I13, TP53I3, TP53INP1, TP53INP2, TP53RK, TP53TG3, TP53TG5, TP63, TP73, TPT1, TRAF6, TREX1, UBB, UBD, UBE2I, UBL3, UBL4A, UBL4B, UBL5, UBL7, UBTD2, UCHL1, UIMC1, UNG, USP1, USP12, USP14, USP28, VCP, WAPL, WDR20, WDR33, WDR48, WRNIP1, XAB2, XPA, XPC, XRCC1, XRCC2, XRCC3, XRCC4, XRCC5, XRCC6, ZBTB16, ZBTB17, ZBTB32, ZNF24, ZNF276, ZNHIT3, ZRANB3
